Paper: PMC3867586
Gene lists read by software from the paper's tables and supplementary files (Rummagene). Names were converted to human gene symbols, whatever the organism studied; row order is not kept.

Column: v1.xml-Table_1-Nearest_Gene
Genes (9): ABCA7, BIN1, CD2AP, CD33, CLU, CR1, MS4A4E, MS4A6A, PICALM
